Paper: PMC2783557
Source: Rummagene, which extracts columns of genes from supplementary tables. Genes are given as human symbols even where the study used another organism, and not in the table's order.

Column: v1.xml-Table_I-Cytokine
Genes (15): CALCA CCL2 CCL5 CXCL10 IFNA1 IL10 IL13 IL15 IL17A IL2 IL4 IL5 IL6 IL7 IL9
